Paper: PMC2843500
Source: Rummagene, which extracts columns of genes from supplementary tables. Genes are given as human symbols even where the study used another organism, and not in the table's order.

Column: v1.xml-Table_1-Gene
Genes (9): CYP4V2 F11 FRG2 HELT ING2 KLKB1 SNX25 SORBS2 TLR3

Column: v1.xml-Table_2-Gene
Genes (11): CYP4V2 FAT1 FRG1 HELT IRF2 LRP2BP PDLIM3 SLC25A4 SNRPN SORBS2 TLR3
